Source: Rummagene, which extracts columns of genes from supplementary tables. Genes are given as human symbols even where the study used another organism, and not in the table's order.

Genes (94): PSMA5, S100A9, C2, KPLCE, C8B, ANK1, HGS, C3, DSC1, PKM, ACTB, HBB, LYZ, APOC3, FLOT1, IDH1, DSP, PSMA1, DSG1, HP, CASP14, TMBIM1, PAICS, FLOT2, CDSN, TPI1, CP, STOM, IGLL1, SBSN, STX7, CA1, GYPA, MARCHF8, H3-3B, ANXA7, CA2, RBP4, GAPDH, HBA2, STAM, TSPAN14, H2BC18, RAN, EPB41, IGLL5, F13A1, EPB42, SLC2A1, KPRP, SLC29A1, INTS1, TPP2, HSPA8, HBG1, ALDOA, SMIM1, JUP, DCD, UBC, BLVRB, FGG, ALDOB, PLTP, APEH, S100A8, SRI, HBD, PRDX6, SVIP, FTH1, CCT2, VCP, PDCD6IP, PRDX2, HBA1, GYPC, ACTG2, TXN, SLC4A1, EPX, LDHA, PON1, LDHB, JCHAIN, GLIPR2, CD59, ANXA2, DNAH8, CAT, PSMB6, APBA1, CALML5, DEFA3
Column: EMBR-23-e54755-s005.xlsx-Sheet1-Unnamed_2
Caption: addition, cell redox homeostasis (PRDX2, PRDX6 and TXN) was identified mainly in F4‐EVs (Dataset **EV3**)  Dataset EV3  Click here for additional data file

Genes (96): CALML5, BLVRB, HBB, PRDX2, RBP4, HSPA8, C8B, PSMA5, APOC3, TPI1, ANK1, CP, PON1, CDSN, HBA1, FGG, RAN, DNAH8, S100A9, PKM, S100A8, ANXA7, IGLL5, GLIPR2, LDHB, SMIM1, SBSN, CA1, EPX, INTS1, HGS, TXN, STX7, SLC4A1, HBD, PSMB6, HSPA1L, FLOT2, PSMA1, DEFA3, GAPDH, KPRP, HBA2, LYZ, ANXA2, MARCHF8, APEH, ACTG2, JUP, ACTB, PRDX6, TSPAN14, CAT, TMBIM1, PDCD6IP, C3, FTH1, HBG1, HP, KPLCE, YWHAZ, DSG1, H2BC18, DSP, CCT2, EPB42, FLOT1, APBA1, STOM, SRI, TPP2, GYPC, GYPA, C2, CASP14, VCP, JCHAIN, CD59, SLC2A1, H2AC25, IDH1, DCD, CA2, ALDOB, ALDOA, H3-3B, F13A1, PLTP, PAICS, STAM, LDHA, SVIP, DSC1, SLC29A1, UBB, EPB41
Column: EMBR-23-e54755-s001.xlsx-7177proteinGroups_perseus-Gene_names
Caption: which 23 were Pf‐derived proteins and the rest (109) were human (Fig 4A, Dataset **EV1**)  Dataset EV1  Click here for additional data file

Paper: PMC9253735
